Paper: PMC7472492
Source: Rummagene, which extracts columns of genes from supplementary tables. Genes are given as human symbols even where the study used another organism, and not in the table's order.

Column: sensors-20-04404.nxml--Defence_Id
Caption: attack events shown in the columns corresponding to “risk vector before counter”, and next **Table 5**  Risk vectors for countermeasure nodes in the steal energy data ADTProbD1D2D3D4D5D6D7D8D9D10D11D12
Genes (7): UBA7, DIO3, CENPX, ACKR2, USE1, MAB21L3, DIO2
